Paper: PMC11641136
Source: Rummagene, which extracts columns of genes from supplementary tables. Genes are given as human symbols even where the study used another organism, and not in the table's order.

Column: ijms-25-12610.nxml-Table_2-Gene
Genes (7): CRHBP, AVPR2, CRH, MC5R, CRHR2, POMC, MC2R
